Paper: PMC3217966
Gene lists read by software from the paper's tables and supplementary files (Rummagene). Names were converted to human gene symbols, whatever the organism studied; row order is not kept.

Column: pone.0027486.s005.xlsx-ontology_query-Unnamed_2
Caption: of these 1782 differentially expressed probes are involved with cell differentiation (Table S3), proliferation (**Table S4**)  GATA1s responsive probes related to cell proliferation. (XLSX)  Click here for additional data file
Genes (31): AREG, BCL2, BST2, CSRP2, CTNNB1, CYP1A1, DAB2, EMX2, EPS8, FZD3, GAB1, GLUL, GNG2, GPC4, HGF, IGFBP4, IL1A, ITGAM, KIT, LAMP3, LGR4, MS4A2, NRG1, OSM, P2RX7, RUNX3, SH2D2A, SHB, SLC11A1, SRC, VEGFA

Column: pone.0027486.s003.xlsx-Yubin_1782_p001_2_FC_CMK16_9534-Unnamed_2
Caption: minimum ± 2.0 fold change as cutoffs, 1782 differentially expressed features (probes) were identified (**Table S2**)  GATA1s responsive probes identified by microarray analysis. (XLSX)  Click here for additional data file
Genes (990): A2M, AADAT, ABCA1, ABHD4, ABHD6, ABTB2, ACKR3, ACOT4, ACP3, ACR, ACSBG1, ACSL1, ACSL4, ACSM3, ACSS1, ADAM28, ADAMTS14, ADAMTS19, ADAMTS5, ADAMTS9, ADAP2, ADAT2, ADGRA2, ADGRA3, ADGRB3, ADGRE1, ADGRE2, ADM, AFAP1, AGTRAP, AHCTF1, AHNAK, AIF1L, AIM2, AK3, AK7, AK9, AKAP12, AKAP5, ALAS2, ALB, ALDH1A1, ALDH2, ALDOC, ALOX5AP, AMHR2, ANGPT1, ANGPT2, ANGPTL6, ANKEF1, ANKRD26, ANKRD37, ANXA6, AP1S3, APOC1, APOC2, APOL1, APOL4, APOLD1, AQP1, ARAP3, AREG, ARHGAP10, ARHGAP24, ARHGAP27, ARHGAP30, ARHGAP42, ARHGAP5, ARHGEF16, ARHGEF17, ARHGEF3, ARIH2, ARL11, ARL15, ARL5B, ARMCX1, ARVCF, ASAP2, ASB1, ASCC3, ATF3, ATOH8, ATP10D, ATP13A3, ATP1A1, ATP6V0E2, ATP6V1G3, ATXN1, AVIL, AXL, AZGP1, AZIN2, B3GNT5, BACE1, BAMBI, BATF3, BCL2, BCL2A1, BFSP1, BHLHE40, BLTP1, BMF, BMP8B, BNIP3, BSPRY, BST2, BTG2, BTG4, BTNL8, C12orf42, C1orf116, C3, C5AR1, C5orf22, CA11, CA8, CAB39L, CABP7, CACNA2D1, CACNA2D3, CALCRL, CALHM2, CAPN14, CAPNS2, CASP1, CAV1, CAV2, CAVIN1, CAVIN2, CBFA2T2, CBLB, CCDC186, CCDC50, CCDC68, CCL23, CCNA1, CCND2, CCNG2, CCRL2, CD1D, CD200R1, CD24, CD244, CD247, CD300A, CD300C, CD300LF, CD36, CD4, CD44, CD52, CD59, CD93, CDC42EP4, CDH15, CDON, CDT1, CEBPD, CETP, CFAP161, CFP, CHD3, CHGB, CHPT1, CIITA, CKB, CLC, CLDN12, CLDN7, CLEC1B, CLEC2D, CLGN, CLIP2, CLTC, CLU, CLYBL, CMTM8, CNTNAP3, CNTNAP4, COCH, COL14A1, COL18A1, COL24A1, COLGALT2, CORO1A, CORO2A, CPEB2, CR1, CRIPTO, CRISP2, CSF2RA, CSF2RB, CSRP2, CSTA, CTAG1B, CTDSPL, CTNNB1, CTSH, CTSL, CTSZ, CTTN, CX3CR1, CXCL2, CXCL3, CXCL8, CXCR2, CYFIP2, CYP1A1, CYP26A1, CYP26B1, CYP2S1, CYRIA, CYSLTR1, DAAM1, DAB2, DAPK2, DAPP1, DAZL, DDAH1, DDHD2, DDIT4, DDX3X, DENND1C, DENND2C, DES, DESI2, DGAT2, DGKB, DGKE, DGKI, DHRS2, DHRS3, DICER1, DIRAS3, DIXDC1, DLG3, DLL1, DLX2, DMTN, DNAAF9, DNM3, DOCK10, DOCK4, DPP6, DPYD, DSC2, DSCC1, DUSP6, DYRK1A, EBI3, EDIL3, EEF1G, EFHC2, EFNA5, EFNB2, EGF, EGLN1, ELL2, EMX2, ENDOD1, ENO2, ENPP3, EPAS1, EPB41L4A, EPHA5, EPS8, EPSTI1, ERO1A, ERVH48-1, ERVW-1, ESR2, ESYT3, ETV4, EVI2A, EVI2B, EXOC2, F13A1, F2RL2, F5, FAM107B, FAM135A, FAM43A, FAM43B, FAM9C, FANK1, FARP1, FAT4, FAXDC2, FBN1, FBXO16, FCGR2B, FERMT1, FERMT2, FEV, FGD6, FGFBP3, FGFR3, FHIP2A, FLRT2, FMN1, FNBP1L, FOXD1, FOXO1, FOXP1, FPR3, FRYL, FSTL5, FZD2, FZD3, FZD4, GAB1, GABRA1, GAD1, GALNT14, GALNT17, GBP1, GBP3, GBP4, GBP5, GCNT1, GDPD5, GGT5, GGTA1, GIMAP1, GIMAP5, GJA5, GLI1, GLIPR2, GLUL, GNA15, GNB5, GNG11, GNG2, GOLM1, GP1BA, GP6, GPA33, GPATCH2, GPC4, GPER1, GPR132, GPR146, GPR183, GPR19, GPRC5C, GPX7, GRHL2, GSDME, GSN, GSTCD, GULP1, GYPB, GYPE, H1-0, HACD1, HAUS2, HAVCR2, HBA1, HBA2, HBB, HBD, HBZ, HCK, HDAC9, HEMGN, HES1, HEY2, HFE, HGF, HIP1, HIPK3, HLA-A, HLA-B, HLA-C, HLA-DMA, HLA-DOA, HLA-DOB, HLA-DPA1, HLA-DPB1, HLA-DRA, HLA-DRB1, HLA-DRB3, HLA-DRB4, HLA-DRB5, HLA-E, HLA-F, HLA-G, HOXA13, HOXA3, HOXA4, HOXA5, HOXB5, HOXB7, HOXC8, HOXC9, HPSE, HRH1, HSD17B12, HSH2D, HSPA1L, ICAM1, ICOS, ID2, IFIT5, IFITM1, IGF2BP2, IGFBP4, IGFBP6, IGFBP7, IGSF10, IGSF3, IL10RA, IL10RB, IL16, IL18, IL18R1, IL18RAP, IL1A, IL1B, IL2, IL2RB, IL4R, IL6R, IL6ST, INIP, IQCN, IQGAP1, IQGAP2, IRAG1, IRAG2, IRF5, ITGA6, ITGAL, ITGAM, ITGB3, ITGB5, ITGB7, ITK, ITLN1, ITLN2, JAG1, JAK1, JAML, JDP2, JUN, KANK1, KATNAL2, KAZALD1, KBTBD8, KCNAB1, KCNAB2, KCND2, KCNJ2, KCNK1, KCNK10, KCNK17, KCNK6, KCNMB1, KCNQ2, KDELR3, KDM4C, KIAA0040, KIAA1328, KIF13A, KIF26A, KIF26B, KIF9, KIT, KLF12, KLF7, KLF9, KLHL27, KLRB1, KLRC1, KLRC2, KLRC3, KLRC4, KPNA5, KREMEN2, LACTB, LAIR1, LAMB3, LAMP3, LAT2, LBH, LEFTY1, LEPR, LFNG, LGALS12, LGALS3, LGALSL, LGMN, LGR4, LHFPL2, LHFPL6, LIF, LILRB2, LIN28B, LINGO1, LIPE, LMCD1, LNX1, LONRF2, LOX, LOXL4, LPCAT1, LPXN, LRRC4C, LRRFIP2, LRTM1, LSP1, LTB, LTBP1, LURAP1L, LY6G6F, LYVE1, MAB21L1, MAGEF1, MAK, MAN1C1, MANSC1, MAP1A, MAP3K12, MAPK10, MARCHF4, MARCKS, MATN1, MBNL1, MBP, MC4R, MCF2L, MCTP2, MDFIC, ME1, ME3, MECOM, MED12L, MEGF10, MEIS1, MERTK, MFAP3L, MGAT4A, MICAL2, MICU3, MILR1, MITF, MMP1, MMRN1, MMRN2, MOB3B, MORN4, MPPED2, MRE11, MS4A2, MS4A6A, MSN, MT-CO1, MTA3, MTMR11, MTURN, MYCN, MYLIP, MYLK, MYO18B, MYO5C, MYO6, MYOM1, N4BP2, N4BP2L1, NAGA, NAPB, NAT8, NAV2, NBEA, NCALD, NCAM2, NCF1, NCF2, NCLN, NCS1, NDFIP2, NDRG2, NECTIN1, NEDD9, NEK6, NEXN, NFATC1, NFIA, NFIC, NGEF, NHSL3, NIPAL3, NKG7, NLGN1, NLRC4, NLRC5, NLRP1, NMU, NOS1AP, NOTCH2, NPL, NPNT, NR2F1, NRG1, NRP1, NTN4, NTS, NUP210, NXF2, NYNRIN, OBSL1, ODF2L, OGFRL1, OLIG1, OPHN1, OPTN, OSM, OTP, P2RX1, P2RX5, P2RX7, P2RY14, P2RY2, P4HA2, PABPC1L, PAGE5, PAQR8, PARP14, PCDH20, PCDH9, PCGF2, PCK2, PCSK1, PCYT1B, PDCD4, PDE4DIP, PDE5A, PDE8B, PDGFD, PDGFRA, PDLIM5, PF4, PFKFB4, PGAP4, PGBD5, PGM2L1, PHGDH, PHKA1, PHLDA1, PIEZO2, PIK3AP1, PLAAT1, PLAAT3, PLAC1, PLAC8, PLAU, PLAUR, PLB1, PLCB4, PLCH1, PLD1, PLD4, PLEK, PLEKHA4, PLEKHA7, PLEKHO1, PLK2, PLVAP, PLXDC2, PLXNA2, PLXNA4, PLXNC1, PPBP, PPDPFL, PPFIA4, PPFIBP1, PPIC, PPIF, PPIL4, PPP1R14C, PPP2R3A, PPP4R2, PRAM1, PRF1, PRG2, PRICKLE2, PRKCB, PRKCE, PRKCZ, PRNP, PROCR, PRSS23, PRSS27, PRUNE2, PSMB7, PSMB9, PTAFR, PTGDR2, PTGFRN, PTGIR, PTPN13, PTPRB, PTPRE, PTPRR, PXN, PYHIN1, QKI, RAB11FIP1, RAB15, RAB20, RAB31, RAB32, RAB3C, RAB3D, RAB3IP, RAB6B, RAB8B, RALGPS1, RASGRP3, RASSF5, RBM11, RBMS3, RCN3, RCSD1, RECK, RFK, RFX2, RGPD2, RGPD6, RGR, RGS10, RGS14, RGS3, RHD, RHOU, RIBC2, RIPK3, RLN2, RNASE6, RNASET2, RNF152, RNF182, RNF24, ROPN1L, ROR2, RPGRIP1, RPS27L, RSPH1, RSPH4A, RTL5, RTN1, RTN4RL1, RUNDC3B, RUNX1, RUNX1T1, RUNX2, RUNX3, S100A4, S100A6, S100P, S1PR4, SACK1D, SAMD13, SBF2, SCARA3, SCD, SCD5, SCGN, SCML2, SCN11A, SCOC, SDC1, SDCCAG8, SECTM1, SELENOP, SELP, SERPINB9, SERPINE2, SERPINI2, SESN2, SESN3, SFMBT2, SGCB, SGO1, SH2D1B, SH2D2A, SH3BP5, SH3PXD2A, SHB, SHOX2, SIAE, SIDT1, SIGLEC10, SIGLEC12, SIGLEC5, SIGLEC6, SIGLEC7, SIGLEC8, SIPA1L1, SLA2, SLC11A1, SLC12A2, SLC12A4, SLC15A3, SLC16A10, SLC16A3, SLC22A23, SLC22A5, SLC24A4, SLC25A32, SLC28A3, SLC2A10, SLC2A13, SLC37A1, SLC38A1, SLC44A1, SLC44A2, SLC45A3, SLC4A7, SLC6A8, SLC9A9, SLCO4C1, SLITRK5, SMAD6, SMC4, SNAI1, SNN, SNX10, SNX20, SNX24, SOD3, SORBS3, SOSTDC1, SOX8, SP7, SP8, SPAG1, SPATA2, SPATS2L, SPEG, SPI1, SPIN3, SPP1, SPRED2, SPRY3, SPTLC2, SRC, SREBF1, SSPN, ST3GAL1, ST3GAL5, ST3GAL6, ST6GAL1, ST6GALNAC1, ST8SIA1, ST8SIA4, STAR, STARD10, STARD13, STAU2, SV2B, SYNE2, SYNE3, SYNGR1, SYNPO2, SYTL1, SYTL4, TAF7L, TAP1, TAS2R45, TASL, TC2N, TCF4, TDRD9, TEK, TENT5C, TESMIN, TFCP2L1, TGFBR1, TGM2, TGM5, THBD, THBS1, THEMIS2, TIGD4, TLR10, TLR6, TM4SF1, TMEM100, TMEM116, TMEM200A, TMEM243, TMEM40, TMEM87A, TMIGD3, TMOD1, TMPRSS4, TMSB10, TMSB4X, TNF, TNFAIP3, TNFRSF10A, TNFRSF10B, TNFRSF12A, TNFRSF21, TNFRSF8, TNFSF10, TNNT1, TNS1, TNS4, TP53I11, TPCN1, TPM1, TRAF3IP3, TRANK1, TREM2, TREML1, TRERF1, TRIB3, TRIM10, TRIM15, TRIM63, TRIM7, TRIM73, TRIO, TRPC3, TRPC6, TSC22D3, TSHZ1, TSKU, TSLIG3A, TSPAN12, TSPAN32, TSPAN6, TSPAN9, TTC39C, TTC7A, TTC9, TTR, TUBAL3, TUBB1, TUFT1, TXLNB, TXNIP, UBASH3A, UBD, UBR4, UGT2B10, UGT2B28, UNC13B, UNC5B, UNC5C, USP38, USP44, VDR, VEGFA, VIPR1, VPS13A, VSIR, VWA1, VWA5A, WASF1, WASF3, WDFY4, WFDC1, WNT11, XCL1, XCL2, XIRP2, ZBTB16, ZBTB20, ZBTB38, ZBTB8A, ZC2HC1A, ZC3H6, ZC3H7B, ZCCHC24, ZDHHC23, ZFAND4, ZFHX3, ZFP91, ZFYVE16, ZNF143, ZNF175, ZNF432, ZNF467, ZNF532, ZNF644, ZNF704, ZNF778

Column: pone.0027486.s006.xlsx-ontology_query-Unnamed_2
Caption: expressed probes are involved with cell differentiation (Table S3), proliferation (Table S4), and death (**Table S5**)  GATA1s responsive probes related to cell death. (XLSX)  Click here for additional data file
Genes (59): ALDOC, APOL1, ARHGEF16, ARHGEF17, ARHGEF3, ATXN1, BCL2, BCL2A1, BMF, BNIP3, CASP1, CD24, CLU, CTNNB1, CXCR2, CYFIP2, DAPK2, DDIT4, GSN, GULP1, HIPK3, IL1A, IL1B, JUN, KIT, LGALS12, LTB, MCF2L, NEK6, NGEF, NLRC4, NLRP1, OPTN, OSM, P2RX1, P2RX7, PDCD4, PHLDA1, PRF1, PRUNE2, RASSF5, RIPK3, SHB, TGM2, THBS1, TNF, TNFAIP3, TNFRSF10A, TNFRSF10B, TNFRSF12A, TNFRSF21, TNFSF10, TNS4, TRIB3, TRIO, TSC22D3, UNC5B, UNC5C, ZBTB16

Column: pone.0027486.s004.xlsx-ontology_query-Unnamed_2
Caption: a large number of these 1782 differentially expressed probes are involved with cell differentiation (**Table S3**)  GATA1s responsive probes related to cell differentiation. (XLSX)  Click here for additional data file
Genes (139): ADM, ALAS2, ANGPT1, ANGPT2, ANGPTL6, APOLD1, ARHGAP24, ATOH8, BCL2, BMP8B, BNIP3, BTG2, BTG4, CAV1, CAV2, CCND2, CD1D, CD24, CD4, CD44, CDON, CLU, COL18A1, CRIPTO, CSRP2, CSTA, CTNNB1, CYP1A1, CYP26A1, CYP26B1, DAB2, DAZL, DHRS2, DLL1, DLX2, DUSP6, EFNA5, EFNB2, EMX2, EPAS1, ERO1A, ESR2, ETV4, FEV, FOXP1, FZD2, GIMAP1, GIMAP5, GLI1, GPR183, GSDME, GSN, HBZ, HDAC9, HEMGN, HES1, HEY2, HGF, HLA-DMA, HOXB5, HOXB7, HOXC8, ID2, IL2, ITGA6, JAG1, JUN, KAZALD1, KIT, KLF7, LAMB3, LGALS3, LIF, LINGO1, LRRC4C, MAK, MBNL1, MBP, MITF, MYO6, NCAM2, NDRG2, NECTIN1, NFATC1, NGEF, NLGN1, NOTCH2, NPNT, NR2F1, NRG1, NRP1, NTN4, OBSL1, OLIG1, OPHN1, OTP, PAQR8, PCSK1, PDGFRA, PHGDH, PLEK, PTPRR, ROR2, RPGRIP1, RTN1, RTN4RL1, RUNX1, RUNX1T1, RUNX2, RUNX3, S100A4, S100A6, SDC1, SERPINE2, SH2D2A, SHB, SLCO4C1, SLITRK5, SOX8, SP7, SPATA2, SPEG, SPP1, STAR, TAF7L, TESMIN, TFCP2L1, TGFBR1, TMOD1, TNF, TNFRSF12A, TRIM10, TRIM15, TXNIP, UNC5B, UNC5C, VEGFA, ZBTB16, ZFP91
